Source: Rummagene, which extracts columns of genes from supplementary tables. Genes are given as human symbols even where the study used another organism, and not in the table's order.

Genes (412): ABCC10 ACBD6 ACSBG2 ADAM8 ADGRG1 AFAP1 ANKRD52 ANKS6 ANO8 APBA2 ARHGAP33 ARHGEF18 ASB16 ASPHD2 ATAD5 ATG4D BAK1 BARD1 BCL7A BCL9 BEND3 BFSP2 BLTP3A BRD3 BSG C14orf132 C19orf25 C1orf198 C21orf58 C3orf52 C3orf80 C6orf132 CACNA1H CAMSAP2 CAMSAP3 CAPN15 CASP2 CASZ1 CBFA2T2 CCDC88C CCDC97 CCIN CCNE1 CCNJ CD24 CDC42EP1 CDCA7L CDK16 CDK5R1 CDT1 CENPF CEP170 CEP295NL CEP72 CEP89 CHAF1A CHAF1B CHFR CHMP4C CHST12 COL11A1 COL1A1 COL5A1 COL6A3 COL9A2 CRMP1 CROCC CSNK1E CTDSPL CTNND2 DAB2IP DAGLA DAND5 DBN1 DCAF15 DCAF16 DDX39A DENND4B DHX34 DLGAP4 DMKN DMPK DNAH14 DNAJC9 DNM2 DNMT1 DNMT3A DONSON DOT1L DRP2 DSTYK DTNBP1 DVL3 DYNC2I2 DYRK2 E2F3 ECT2 EHMT2 ELAPOR1 ENPP5 ENTREP3 EVA1B EVC2 EZH2 FAM117B FAM171A2 FBLIM1 FBRSL1 FBXO46 FGD6 FGFR3 FIGNL1 FLVCR1 FOXK1 FOXL1 FOXO6 FSD1L GABRD GCSAM GGN GIPC1 GIT1 GMIP GMNN GON4L GPC4 GPRIN1 GRAMD1A GRB7 GRIK4 GRIK5 GTF2IRD1 GTPBP2 GTSE1 H1-10 H2AC14 H2AC25 HAUS5 HDAC7 HELLS HIP1R HKDC1 HSF2 HSF2BP ICA1L IFNGR2 IKBKE ILF3 INSYN2A IQGAP3 ITPKA JSRP1 KDM5B KHSRP KIF11 KIF14 KIF3C KLC2 KLHL29 KMT2B KRT81 LAD1 LIG1 LIN9 LINGO1 LMNB2 LPAR2 LRP3 LRRC1 LRRC37B LRRC75A LYLDT1 LZTS1 LZTS2 MAGEE1 MAL2 MAMLD1 MAP3K10 MAPK8IP3 MARCHF3 MARCKSL1 MARK2 MARK4 MATN1 MBOAT2 MCM4 MDM4 MED22 MELTF METRNL MEX3A MEX3D MIDN MIER2 MINAR1 MKI67 MMP11 MMP14 MMP16 MN1 MNMIP1 MOB3A MPZL1 MTCL2 MTF2 MYB MYO19 MYRF MYT1 MZF1 NAA40 NACC1 NBEAL2 NCDN NCK2 NEK2 NFATC2 NFYA NHSL3 NLGN3 NME2 NPIPA1 NTRK1 NUP62 OBSCN PACS1 PAFAH1B3 PAK4 PAQR6 PDE9A PDP1 PHETA1 PIK3C2B PIP5K1C PKDCC PKN1 PLCG1 PLEKHJ1 PLIN3 PLP2 PLXNA1 POGK POLD1 POU2F1 PPP1R37 PRCC PRKCD PRKCI PRKX PRMT2 PRMT2IP PROSER3 PRR12 PRR19 PRRC2C PSD2 PSPH PYGB PYGO2 RAB11FIP4 RABL6 RAD51D RAI1 RALGPS1 RAP1GAP2 RBL1 RCAN3 RCC2 RCOR3 RELB REXO1 RHBDF2 RHOF RILPL1 RIT1 RNF227 RPS15 RTL3 RUNX1 RUSC1 SAMD1 SANBR SBNO2 SCAMP4 SEMA3C SEMA5B SEPTIN3 SEPTIN5 SF3A2 SFSWAP SHISA2 SIPA1L3 SIX5 SLC12A8 SLC37A1 SLC38A1 SLC39A10 SLC41A1 SLC75A1 SMARCA4 SMG9 SOX4 SPATS2 SPC24 SPINDOC SPMIP4 SPRING1 STIL STMN2 STRN4 STXBP2 STXBP4 SUSD4 TBC1D22B TBX19 TCEAL3 TCF3 TCIRG1 TEAD2 TEX35 TGIF2 TIAM2 TIMP2 TJP3 TLCD3A TLE5 TMEM119 TMEM147 TMEM184B TMEM201 TMEM65 TNPO2 TOR3A TPM4 TRAF5 TRIM11 TRIM28 TRIM45 TRIM47 TRIM59 TRIP10 TSEN54 TSPAN15 TTC34 TTC39A TTLL4 TTYH3 UBAP2 UBAP2L UHRF1 UNC119 UPK2 VCAN VN1R1 WDR62 WNK2 XRCC2 XXYLT1 YEATS2 YIPF7 ZBTB45 ZDHHC13 ZFHX2 ZFP92 ZMIZ1 ZNF100 ZNF107 ZNF112 ZNF121 ZNF124 ZNF223 ZNF233 ZNF234 ZNF256 ZNF273 ZNF283 ZNF292 ZNF320 ZNF365 ZNF404 ZNF426 ZNF43 ZNF431 ZNF432 ZNF468 ZNF496 ZNF506 ZNF512 ZNF519 ZNF525 ZNF530 ZNF559-ZNF177 ZNF580 ZNF587 ZNF605 ZNF607 ZNF611 ZNF618 ZNF66 ZNF709 ZNF71 ZNF718 ZNF737 ZNF761 ZNF765 ZNF772 ZNF773 ZNF84 ZNF841 ZNF875 ZNF880 ZSWIM4
Column: 41598_2018_20217_MOESM4_ESM.xlsx-Upregulated-Supplementary_Table_S5_List_of_genes_upregulated_in_SMARCA4-high_versus_the_SMARCA4-low_Liver_hepatocellular_Carcinoma_LIHC_tumors
Caption: were upregulated and 835 were downregulated in SMARCA4-high tumors (Supplementary Fig. S2; Supplementary Table **S5**)  Supplementary Table S5

Genes (412): ABCC10 ACBD6 ACSBG2 ADAM8 ADGRG1 AFAP1 ANKRD52 ANKS6 ANO8 APBA2 ARHGAP11B ARHGAP33 ARHGEF18 ASB16 ASPHD2 ATAD5 ATG4D BAK1 BARD1 BCL7A BCL9 BEND3 BFSP2 BLTP3A BRD3 BSG C14orf132 C19orf25 C1orf198 C21orf58 C3orf52 C3orf80 C6orf132 CACNA1H CAMSAP2 CAMSAP3 CAPN15 CASP2 CASZ1 CBFA2T2 CCDC88C CCDC97 CCIN CCNE1 CCNJ CD24 CDC42EP1 CDCA7L CDK16 CDK5R1 CDT1 CENPF CEP170 CEP295NL CEP72 CEP89 CHAF1A CHAF1B CHFR CHMP4C CHST12 COL11A1 COL1A1 COL5A1 COL6A3 COL9A2 CRMP1 CROCC CSNK1E CTDSPL CTNND2 DAB2IP DAGLA DAND5 DBN1 DCAF15 DCAF16 DDX39A DENND4B DHX34 DLGAP4 DMKN DMPK DNAH14 DNAJC9 DNM2 DNMT1 DNMT3A DONSON DOT1L DRP2 DSTYK DTNBP1 DVL3 DYNC2I2 DYRK2 E2F3 ECT2 EHMT2 ELAPOR1 ENPP5 ENTREP3 EVA1B EVC2 EZH2 FAM117B FAM171A2 FBLIM1 FBRSL1 FBXO46 FGD6 FGFR3 FIGNL1 FLVCR1 FOXK1 FOXL1 FOXO6 FSD1L GABRD GCSAM GGN GIPC1 GIT1 GMIP GMNN GON4L GPC4 GPRIN1 GRAMD1A GRB7 GRIK4 GRIK5 GTF2IRD1 GTPBP2 GTSE1 H1-10 H2AC14 H2AC25 HAUS5 HDAC7 HELLS HIP1R HKDC1 HSF2 HSF2BP ICA1L IFNGR2 IKBKE ILF3 INSYN2A IQGAP3 ITPKA JSRP1 KDM5B KHSRP KIF11 KIF14 KIF3C KLC2 KLHL29 KMT2B KRT81 LAD1 LIG1 LIN9 LINGO1 LMNB2 LPAR2 LRP3 LRRC1 LRRC37B LRRC75A LYLDT1 LZTS1 LZTS2 MAGEE1 MAL2 MAMLD1 MAP3K10 MAPK8IP3 MARCHF3 MARCKSL1 MARK2 MARK4 MATN1 MBOAT2 MCM4 MDM4 MED22 MELTF METRNL MEX3A MEX3D MIDN MIER2 MINAR1 MKI67 MMP11 MMP14 MMP16 MN1 MNMIP1 MOB3A MPZL1 MTCL2 MTF2 MYB MYO19 MYRF MYT1 MZF1 NAA40 NACC1 NBEAL2 NCDN NCK2 NEK2 NFATC2 NFYA NHSL3 NLGN3 NME2 NPIPA1 NTRK1 NUP62 OBSCN PACS1 PAFAH1B3 PAK4 PAQR6 PDE9A PDP1 PHETA1 PIK3C2B PIP5K1C PKDCC PKN1 PLCG1 PLEKHJ1 PLIN3 PLP2 PLXNA1 POGK POLD1 POU2F1 PPP1R37 PRCC PRKCD PRKCI PRKX PRMT2 PRMT2IP PROSER3 PRR12 PRR19 PRRC2C PSD2 PSPH PYGB PYGO2 RAB11FIP4 RABL6 RAD51D RAI1 RALGPS1 RAP1GAP2 RBL1 RCAN3 RCC2 RCOR3 RELB REXO1 RHBDF2 RHOF RILPL1 RIT1 RPS15 RTL3 RUNX1 RUSC1 SAMD1 SANBR SBNO2 SCAMP4 SEMA3C SEMA5B SEPTIN3 SEPTIN5 SF3A2 SFSWAP SHISA2 SIPA1L3 SIX5 SLC12A8 SLC37A1 SLC38A1 SLC39A10 SLC41A1 SLC75A1 SMARCA4 SMG9 SOX4 SPATS2 SPC24 SPINDOC SPMIP4 SPRING1 STIL STMN2 STRN4 STXBP2 STXBP4 SUSD4 TBC1D22B TBX19 TCEAL3 TCF3 TCIRG1 TEAD2 TEX35 TGIF2 TIAM2 TIMP2 TJP3 TLCD3A TLE5 TMEM119 TMEM147 TMEM184B TMEM201 TMEM65 TNPO2 TOR3A TPM4 TRAF5 TRIM11 TRIM28 TRIM45 TRIM47 TRIM59 TRIP10 TSEN54 TSPAN15 TTC34 TTC39A TTLL4 TTYH3 UBAP2 UBAP2L UHRF1 UNC119 UPK2 VCAN VN1R1 WDR62 WNK2 XRCC2 XXYLT1 YEATS2 YIPF7 ZBTB45 ZDHHC13 ZFHX2 ZFP92 ZMIZ1 ZNF100 ZNF107 ZNF112 ZNF121 ZNF124 ZNF223 ZNF233 ZNF234 ZNF256 ZNF273 ZNF283 ZNF292 ZNF320 ZNF365 ZNF404 ZNF426 ZNF43 ZNF431 ZNF432 ZNF468 ZNF496 ZNF506 ZNF512 ZNF519 ZNF525 ZNF530 ZNF559-ZNF177 ZNF580 ZNF587 ZNF605 ZNF607 ZNF611 ZNF618 ZNF66 ZNF709 ZNF71 ZNF718 ZNF737 ZNF761 ZNF765 ZNF772 ZNF773 ZNF84 ZNF841 ZNF875 ZNF880 ZSWIM4
Column: 41598_2018_20217_MOESM4_ESM.xlsx-Upregulated-Unnamed_1
Caption: were upregulated and 835 were downregulated in SMARCA4-high tumors (Supplementary Fig. S2; Supplementary Table **S5**)  Supplementary Table S5

Genes (636): A1BG A1CF AADAC AADAT AASS ABAT ABCA8 ABCB1 ABCB4 ABCC2 ABCC6 ABCC9 ABCG2 ABCG5 ABCG8 ABHD6 ABLIM3 ACAA1 ACAA2 ACADL ACADM ACAT1 ACBD4 ACMSD ACOT1 ACOT12 ACOT13 ACOT2 ACOT4 ACOX1 ACOX2 ACR ACSL1 ACSL5 ACSM2A ACSM2B ACSM5 ACSS3 ACVR1C ACY1 ACY3 ACYP2 ADGRV1 ADH1A ADH1B ADH4 ADH6 ADHFE1 ADI1 ADRA1B ADRB2 AFM AGL AGMAT AGMO AGXT AIFM1 AIG1 AKR7L ALAD ALDH1L1 ALDH2 ALDH3A2 ALDH6A1 ALDH9A1 ALDOB AMACR AMBP AMT ANGPTL3 ANGPTL4 ANKS4B ANTXR2 ANXA10 ANXA6 AOX1 APOA1 APOA5 APOB APOC3 APOF APOH APOL1 APOM AQP7 AQP9 AR ARG1 ARL6IP1 ARSL ASL ASMTL ASPDH AVPI1 AZGP1 BBOF1 BCHE BCKDHB BHMT BHMT2 BKGD BLCAP BMERB1 BOK BPHL C10orf143 C11orf65 C11orf71 C11orf97 C16orf46 C16orf86 C1S C1orf105 C4A C4BPA C4BPB C6 C8A C8B CADM1 CAT CBLN3 CBR1 CBR4 CBX7 CCDC152 CCDC158 CCDC25 CCDC38 CCL16 CCL23 CCM2L CD14 CD302 CD36 CDADC1 CDC14B CDH2 CDNF CDO1 CES1 CES2 CETP CFAP263 CFAP57 CFAP68 CFAP69 CFH CFI CFL2 CIDEB CIPC CLEC3B CLN5 CLPX CLU CLYBL CMBL CNIH1 CP CPB2 CPEB3 CPED1 CPN2 CPS1 CPT1A CPT2 CRADD CRPPA CRYBG1 CRYL1 CRYZ CTBS CTH CTSO CUX2 CYB5A CYP27A1 CYP2C18 CYP2C8 CYP2J2 CYP39A1 CYP4A11 CYP4A22 CYP4F11 CYP4F3 CYP4V2 CYP7B1 CYP8B1 DAO DBT DCAF11 DCXR DDC DDI2 DEPDC7 DHRS12 DHRS3 DHTKD1 DIO1 DIPK1A DMD DMGDH DNAAF2 DNAH6 DNAJB9 DNAJC15 DNAJC25 DPP4 DPYS DSG1 EBPL ECHDC2 ECHS1 ECI2 ECM2 EFCAB12 EHBP1 EHHADH ENPEP ENTPD5 EPHX1 EPHX2 ERMAP ESD ETFA ETFBKMT ETFDH ETFRF1 ETNK2 EVA1A F11 F13B F2 F5 F8 F9 FABP1 FAH FAM107A FAM114A2 FAM13A FAM149A FAM227B FAM229B FAS FBXO31 FDX1 FECH FERMT2 FGA FGB FGG FGGY FHL1 FMO3 FMO4 FMO5 FN1 FOLH1 FTCD FTCDNL1 FUCA1 FUOM FYN FZD4 G6PC1 GADD45A GALNT15 GATB GATM GBA3 GBP7 GC GCAT GCDH GCGR GCH1 GCKR GCLC GCLM GCSH GFM2 GFOD2 GFRA1 GLRX GLYAT GLYATL1 GNE GNG12 GNPNAT1 GPD1 GPHN GPT2 GRHPR GSTZ1 GTF2IRD2 GTF2IRD2B GYS2 HAAO HACL1 HAGH HAO1 HAO2 HDAC6 HGD HIBADH HIBCH HIGD1A HINT2 HLF HMGCL HMGCS2 HMGN5 HNMT HP HPD HPX HRG HRH4 HSD11B1 HSD17B10 HSD17B11 HSD17B13 HSD17B4 HSD17B6 HSDL2 HYAL1 IDNK IFT88 IGFBP1 IGFBP4 IGIP INHBC IQGAP2 ISOC1 ITIH1 ITPR2 IVD IYD KAT2B KCNJ8 KCTD21 KHK KIAA2012 KICS2 KLC4 KLF15 KLF9 KLHDC1 KLHDC2 KLHL2 KLKB1 KMO KNG1 LACTB LAP3 LARP1B LARP4 LDB2 LDHD LEPR LGSN LILRB5 LINC02798 LMAN1 LONP2 LRRC28 LRRTM2 MAIP1 MANEA MAOB MAPDA MASP1 MASP2 MAT1A MAT2B MBNL2 MCCC2 MCEE MEOX2 MFAP3L MFSD2A MGST1 MGST2 MIMS2 MLYCD MMAA MMACHC MMUT MOCS2 MPDZ MPI MSMO1 MSRA MST1 MTHFD1 MTHFS MTTP MXI1 MYO16 MYO1B MYRIP N4BP2L1 NADK2 NAGA NAGS NAT1 NAT2 NDUFAF1 NEDD4 NFIA NMNAT1 NMRK1 NOAZFP NOSTRIN NR1I2 NR1I3 NR3C2 NUBPL NUDCD2 NUDT12 NUDT16 NUDT6 NUDT7 NUGGC OAF OGDHL OSGIN1 OTC PACRG PAH PAIP2B PANX1 PAOX PAPSS2 PBLD PC PCBD1 PCK1 PCK2 PCSK6 PCTP PDE11A PDE2A PDK4 PDLIM2 PEBP1 PEMT PEX11A PEX11G PEX14 PFKFB1 PGM1 PGRMC1 PHAF1 PHYHD1 PI4K2B PIGV PIK3C2G PIPOX PIR PLG PLGLB1 PLGLB2 PLPBP PLSCR4 PNPO POLR3G PON1 PON3 POR PPARA PPID PPM1K PPP4R4 PRKAG2 PROC PRODH2 PROS1 PROZ PSD3 PTGR1 PTK2B PXDC1 PXMP2 QDPR RBKS RBP4 RBP5 RCBTB2 RCL1 RDH16 REPS2 RFNG RGPD3 RIPPLY1 RMDN2 RMDN3 RNF125 RNF152 ROBO4 RORA RTL5 RUNDC3B RUSF1 SAA4 SALL1 SAMD4A SAR1B SARDH SATB1 SAV1 SCP2 SDC1 SDHB SDHD SEC14L2 SELENBP1 SELENOP SENP8 SEPSECS SEPTIN4 SERPINA10 SERPINA3 SERPINA4 SERPINA6 SERPINC1 SERPIND1 SERPINF2 SERPING1 SETD7 SETD9 SFXN1 SFXN2 SFXN5 SH3BGRL2 SH3D19 SHF SHMT1 SLC13A5 SLC16A2 SLC17A3 SLC1A1 SLC1A2 SLC23A2 SLC25A13 SLC25A15 SLC25A30 SLC25A42 SLC27A2 SLC27A5 SLC2A2 SLC30A1 SLC31A1 SLC35A3 SLC35D1 SLC39A14 SLC46A3 SLC66A2 SLC6A12 SLC6A13 SLC7A2 SLC9B2 SLCO2B1 SMIM14 SMOC1 SMPDL3A SOD1 SORBS2 SORD SORL1 SPAAR SPARCL1 SPRYD4 SPRYD7 SRD5A1 SS18L1 ST3GAL6 ST6GALNAC3 ST7 STEAP3 STX1B SUGCT SULT1A1 SULT1B1 SULT2A1 SUN2 SUOX TACO1 TANGO6 TAPT1 TAT TDO2 TEC TF TFR2 TGDS TGFBR3 THNSL1 TIGD2 TKFC TLCD4 TLCD4-RWDD3 TM4SF18 TMBIM6 TMEM131L TMEM192 TMEM220 TMEM53 TMOD1 TMT1A TPPP2 TPRG1L TPT1 TSKU TTC36 TTC38 TUBE1 TXK UBAP1L UBB UGT1A4 UGT2B10 UGT2B7 UPB1 VAMP5 VTN VWA8 VXN ZBTB16 ZCWPW1 ZFP36L1 ZMYND12 ZNF385B ZNF680
Column: 41598_2018_20217_MOESM4_ESM.xlsx-Downregulated-Supplementary_Table_S5_List_of_genes_downregulated_in_SMARCA4-high_versus_the_SMARCA4-low_Liver_hepatocellular_Carcinoma_LIHC_tumors
Caption: were upregulated and 835 were downregulated in SMARCA4-high tumors (Supplementary Fig. S2; Supplementary Table **S5**)  Supplementary Table S5

Genes (635): A1BG A1CF AADAC AADAT AASS ABAT ABCA8 ABCB1 ABCB4 ABCC2 ABCC6 ABCC9 ABCG2 ABCG5 ABCG8 ABHD6 ABLIM3 ACAA1 ACAA2 ACADL ACADM ACAT1 ACBD4 ACMSD ACOT1 ACOT12 ACOT13 ACOT2 ACOT4 ACOX1 ACOX2 ACR ACSL1 ACSL5 ACSM2A ACSM2B ACSM5 ACSS3 ACVR1C ACY1 ACY3 ACYP2 ADGRV1 ADH1A ADH1B ADH4 ADH6 ADHFE1 ADI1 ADRA1B ADRB2 AFM AGL AGMAT AGMO AGXT AIFM1 AIG1 AKR7L ALAD ALDH1L1 ALDH2 ALDH3A2 ALDH6A1 ALDH9A1 ALDOB AMACR AMBP AMT ANGPTL3 ANGPTL4 ANKS4B ANTXR2 ANXA10 ANXA6 AOX1 APOA1 APOA5 APOB APOC3 APOF APOH APOL1 APOM AQP7 AQP9 AR ARG1 ARL6IP1 ARSL ASL ASMTL ASPDH AVPI1 AZGP1 BBOF1 BCHE BCKDHB BHMT BHMT2 BKGD BLCAP BMERB1 BOK BPHL C10orf143 C11orf65 C11orf71 C11orf97 C16orf46 C16orf86 C1S C1orf105 C4A C4BPA C4BPB C6 C8A C8B CADM1 CAT CBLN3 CBR1 CBR4 CBX7 CCDC152 CCDC158 CCDC25 CCDC38 CCL16 CCL23 CCM2L CD14 CD302 CD36 CDADC1 CDC14B CDH2 CDNF CDO1 CES1 CES2 CETP CFAP263 CFAP57 CFAP68 CFAP69 CFH CFI CFL2 CIDEB CIPC CLEC3B CLN5 CLPX CLU CLYBL CMBL CNIH1 CP CPB2 CPEB3 CPED1 CPN2 CPS1 CPT1A CPT2 CRADD CRPPA CRYL1 CRYZ CTBS CTH CTSO CUX2 CYB5A CYP27A1 CYP2C18 CYP2C8 CYP2J2 CYP39A1 CYP4A11 CYP4A22 CYP4F11 CYP4F3 CYP4V2 CYP7B1 CYP8B1 DAO DBT DCAF11 DCXR DDC DDI2 DEPDC7 DHRS12 DHRS3 DHTKD1 DIO1 DIPK1A DMD DMGDH DNAAF2 DNAH6 DNAJB9 DNAJC15 DNAJC25 DPP4 DPYS DSG1 EBPL ECHDC2 ECHS1 ECI2 ECM2 EFCAB12 EHBP1 EHHADH ENPEP ENTPD5 EPHX1 EPHX2 ERMAP ESD ETFA ETFBKMT ETFDH ETFRF1 ETNK2 EVA1A F11 F13B F2 F5 F8 F9 FABP1 FAH FAM107A FAM114A2 FAM13A FAM149A FAM227B FAM229B FAS FBXO31 FDX1 FECH FERMT2 FGA FGB FGG FGGY FHL1 FMO3 FMO4 FMO5 FN1 FOLH1 FTCD FTCDNL1 FUCA1 FUOM FYN FZD4 G6PC1 GADD45A GALNT15 GATB GATM GBA3 GBP7 GC GCAT GCDH GCGR GCH1 GCKR GCLC GCLM GCSH GFM2 GFOD2 GFRA1 GLRX GLYAT GLYATL1 GNE GNG12 GNPNAT1 GPD1 GPHN GPT2 GRHPR GSTZ1 GTF2IRD2 GTF2IRD2B GYS2 HAAO HACL1 HAGH HAO1 HAO2 HDAC6 HGD HIBADH HIBCH HIGD1A HINT2 HLF HMGCL HMGCS2 HMGN5 HNMT HP HPD HPX HRG HRH4 HSD11B1 HSD17B10 HSD17B11 HSD17B13 HSD17B4 HSD17B6 HSDL2 HYAL1 IDNK IFT88 IGFBP1 IGFBP4 IGIP INHBC IQGAP2 ISOC1 ITIH1 ITPR2 IVD IYD KAT2B KCNJ8 KCTD21 KHK KIAA2012 KICS2 KLC4 KLF15 KLF9 KLHDC1 KLHDC2 KLHL2 KLKB1 KMO KNG1 LACTB LAP3 LARP1B LARP4 LDB2 LDHD LEPR LGSN LILRB5 LMAN1 LONP2 LRRC28 LRRTM2 MANEA MAOB MAPDA MASP1 MASP2 MAT1A MAT2B MBNL2 MCCC2 MCEE MEOX2 MFAP3L MFSD2A MGST1 MGST2 MIMS2 MLYCD MMAA MMACHC MMUT MOCS2 MPDZ MPI MSMO1 MSRA MST1 MT-ND5 MT-ND6 MTHFD1 MTHFS MTTP MXI1 MYO16 MYO1B MYRIP N4BP2L1 NADK2 NAGA NAGS NAT1 NAT2 NDUFAF1 NEDD4 NFIA NMNAT1 NMRK1 NOAZFP NOSTRIN NR1I2 NR1I3 NR3C2 NUBPL NUDCD2 NUDT12 NUDT16 NUDT6 NUDT7 NUGGC OAF OGDHL OSGIN1 OTC PACRG PAH PAIP2B PANX1 PAOX PAPSS2 PBLD PC PCBD1 PCK1 PCK2 PCSK6 PCTP PDE11A PDE2A PDK4 PDLIM2 PEBP1 PEMT PEX11A PEX11G PEX14 PFKFB1 PGM1 PGRMC1 PHAF1 PHYHD1 PI4K2B PIGV PIK3C2G PIPOX PIR PLG PLGLB1 PLGLB2 PLPBP PLSCR4 PNPO POLR3G PON1 PON3 POR PPARA PPID PPM1K PPP4R4 PRKAG2 PROC PRODH2 PROS1 PROZ PSD3 PTGR1 PTK2B PXDC1 PXMP2 QDPR RBKS RBP4 RBP5 RCBTB2 RCL1 RDH16 REPS2 RFNG RGPD3 RIPPLY1 RMDN2 RMDN3 RNF125 RNF152 ROBO4 RORA RTL5 RUNDC3B RUSF1 SAA4 SALL1 SAMD4A SAR1B SARDH SATB1 SAV1 SCP2 SDC1 SDHB SDHD SEC14L2 SELENBP1 SELENOP SENP8 SEPSECS SEPTIN4 SERPINA10 SERPINA3 SERPINA4 SERPINA6 SERPINC1 SERPIND1 SERPINF2 SERPING1 SETD7 SETD9 SFXN1 SFXN2 SFXN5 SH3BGRL2 SH3D19 SHF SHMT1 SLC13A5 SLC16A2 SLC17A3 SLC1A1 SLC1A2 SLC23A2 SLC25A13 SLC25A15 SLC25A30 SLC25A42 SLC27A2 SLC27A5 SLC2A2 SLC30A1 SLC31A1 SLC35A3 SLC35D1 SLC39A14 SLC46A3 SLC66A2 SLC6A12 SLC6A13 SLC7A2 SLC9B2 SLCO2B1 SMIM14 SMOC1 SMPDL3A SOD1 SORBS2 SORD SORL1 SPAAR SPARCL1 SPRYD4 SPRYD7 SRD5A1 SS18L1 ST3GAL6 ST6GALNAC3 ST7 STEAP3 STX1B SUGCT SULT1A1 SULT1B1 SULT2A1 SUN2 SUOX TACO1 TANGO6 TAPT1 TAT TDO2 TEC TF TFR2 TGDS TGFBR3 THNSL1 TIGD2 TKFC TLCD4 TLCD4-RWDD3 TM4SF18 TMBIM6 TMEM131L TMEM192 TMEM220 TMEM53 TMOD1 TMT1A TPPP2 TPRG1L TPT1 TSKU TTC36 TTC38 TUBE1 TXK UBAP1L UBB UGT1A4 UGT2B10 UGT2B7 UPB1 VAMP5 VTN VWA8 VXN ZBTB16 ZCWPW1 ZFP36L1 ZMYND12 ZNF385B ZNF680
Column: 41598_2018_20217_MOESM4_ESM.xlsx-Downregulated-Unnamed_1
Caption: were upregulated and 835 were downregulated in SMARCA4-high tumors (Supplementary Fig. S2; Supplementary Table **S5**)  Supplementary Table S5

Genes (55): ADCY5 ADGRG1 ARHGAP4 ARHGEF18 C4orf50 CHDH CLUH DGKQ DNAJC11 EVC FGFRL1 FOXP4 GAREM2 GOLGA8O GRID1 HIVEP3 HNF1B IGSF22 JAK3 KEL KIAA0513 MAN2B2 MEGF8 MINK1 MYCL NATD1 NDOR1 NEUROG3 NPB OR2A1 PAX8 PDE6B PIK3CD PLEKHM1 RAI1 RASGEF1A RAVER1 RIMS3 RUNX3 SBNO2 SDC3 SEMA4A SEMA4D SIGLEC11 SLC25A45 SLC38A12 SMARCA4 SMPD1 SNX29 TMEM201 VAV2 WDTC1 WHRN ZER1 ZNF385A
Column: 41598_2018_20217_MOESM7_ESM.xlsx-Upregulated-Supplementary_Table_S8_List_of_genes_upregulated_in_SMARCA4-high_versus_the_SMARCA4-low_Kidney_Renal_Clear_Cell_Carcinoma_KIRC_tumors; 41598_2018_20217_MOESM7_ESM.xlsx-Upregulated-Unnamed_1
Caption: tumors, of which 69 were upregulated and 71, downregulated (Supplementary Fig. S2; Supplementary Table **S8**)  Supplementary Table S8

Paper: PMC5794756 (part 3 of 3)
